Paper: PMC7677357
Source: Rummagene, which extracts columns of genes from supplementary tables. Genes are given as human symbols even where the study used another organism, and not in the table's order.

Column: fnagi-12-584801.nxml--Gene
Caption: significance between sLOAD patients and cognitively healthy individuals (0.0026 < corrected P-value < 0.05) (**Table 3**)  Gene-based SKAT-O testECE1MMEL1MARK1BIN1GSK3BNEPPPP2CACDK5PPP2R2AIDEPPME1BACE1FERMT2ANP32ALCMT1ACEPIN1MMP9BACE2
Genes (18): BACE2 PPP2CA ANP32A GSK3B MARK1 MMEL1 BIN1 PPME1 LCMT1 PIN1 IDE BACE1 ECE1 ACE PPP2R2A CDK5 MMP9 FERMT2

Column: Table_2.XLSX-Aβ_degradation-Gene
Caption: (Table 3). The detailed information of rare synonymous and non-synonymous variants is shown in **Supplementary Table 2**  Click here for additional data file
Genes (5): MMP9 MMEL1 IDE ACE ECE1

Column: Table_2.XLSX-Tau_phosphatases-Gene
Caption: (Table 3). The detailed information of rare synonymous and non-synonymous variants is shown in **Supplementary Table 2**  Click here for additional data file
Genes (5): PIN1 PPME1 PPP2R2A ANP32A LCMT1

Column: Table_1.XLSX-Common_variants-Gene
Caption: healthy individuals after correction. The detailed information of the 98 variants is shown in **Supplementary Table 1**  Click here for additional data file
Genes (13): BIN1 ECE1 MMP9 PPP2R2A PPME1 ACE MARK1 PPP2CA BACE2 MMEL1 FERMT2 BACE1 IDE

Column: Table_3.docx-0-Gene
Caption: and in the “Chinese AD Exome” with similar frequencies. The results are added in **Supplementary Table 3**  Click here for additional data file
Genes (6): LCMT1 ACE ECE1 PPME1 BIN1 IDE
